Paper: PMC12099196
Source: Rummagene, which extracts columns of genes from supplementary tables. Genes are given as human symbols even where the study used another organism, and not in the table's order.

Column: ARDP-358-e70015.nxml-Table_3-1
Genes (7): BNIP3 ABL1 DFFA ACTB NAIP CASP8 TNFRSF21

Column: ARDP-358-e70015.nxml-Table_3-2
Genes (8): BNIP3L B2M BCL2L10 TNFRSF25 DIABLO AIFM1 NFKB1 CASP9

Column: ARDP-358-e70015.nxml-Table_3-3
Genes (8): NOD1 BRAF AKT1 TNFRSF9 GAPDH FADD BCL2L11 CD27

Column: ARDP-358-e70015.nxml-Table_3-4
Genes (8): APAF1 NOL3 HPRT1 FAS CD40 BCL2L2 TNFSF10 CASP1

Column: ARDP-358-e70015.nxml-Table_3-5
Genes (8): CASP10 PYCARD BAD FASLG CD40LG TNFSF8 BFAR RPLP0

Column: ARDP-358-e70015.nxml-Table_3-6
Genes (7): GADD45A RIPK2 BID CASP14 TP53 CD70 BAG1

Column: ARDP-358-e70015.nxml-Table_3-7
Genes (7): HRK TP53BP2 TNF CFLAR BAG3 BIK CASP2

Column: ARDP-358-e70015.nxml-Table_3-8
Genes (7): CIDEA CASP3 TP73 BAK1 TNFRSF10A IGF1R BIRC2

Column: ARDP-358-e70015.nxml-Table_3-9
Genes (7): IL10 TRADD TNFRSF10B CIDEB BAX BIRC3 CASP4

Column: ARDP-358-e70015.nxml-Table_3-10
Genes (7): LTA BCL10 BIRC5 CASP5 TRAF2 CRADD TNFRSF11B

Column: ARDP-358-e70015.nxml-Table_3-11
Genes (6): CASP6 TNFRSF1A BCL2 BIRC6 LTBR TRAF3

Column: ARDP-358-e70015.nxml-Table_3-12
Genes (7): BCL2A1 MCL1 CASP7 BNIP2 TNFRSF1B DAPK1 XIAP

Column: ARDP-358-e70015.nxml-Table_4-Gene
Genes (21): CASP1 LTBR BCL2L11 CASP3 TRAF3 NAIP BIRC5 BNIP2 CD70 CASP10 TNF IGF1R TRADD TNFRSF25 BIRC2 CD40 BNIP3L BIRC3 PYCARD TNFRSF11B BNIP3
